Gene lists read by software from the paper's tables and supplementary files (Rummagene). Names were converted to human gene symbols, whatever the organism studied; row order is not kept.

Genes (208): ABCA6, ABTB2, ADAM12, ADAM20, APPBP2, ARHGEF1, ASGR1, BAAT, C19orf53, C4BPA, CBY1, CCNB2, CD101, CD180, CD96, CDC50B, CDK10, CLDN5, CNR2, COPS6, CRABP2, CRTAM, CSHL1, CXCL9, CXCR3, CYP19A1, DAB1, DCTPP1, DDX24, DDX3X, DEFB1, DGKB, DHX8, DLEC1, DNM1, DPF3, DPYS, DUSP2, EEF1D, EIF4G2, ENO1, ERBB3, EVC, EXOSC5, FDX1, FGF7, FLT4, FN1, FNDC3A, FPR2, FPR3, FTL, FXYD7, GABPB1, GABRG2, GALNT3, GK2, GLO1, GMPR, GOLGA4, GPR171, GPR4, GRIK1, GTF3C1, GYG1, GYPA, HCRTR1, HDC, HELZ, HEXA, HIF1A, HINT1, HMGCL, HNRNPM, HPS1, HRC, HS3ST2, HTT, HYAL2, IBSP, ID1, IFNB1, IFT38, IGFBP3, IL17A, ILF2, ITGA2B, ITGA6, ITGAX, ITIH4, JAK3, KCNA5, KCNJ14, KCNN3, KCNQ3, KLHL9, KRT1, LAD1, LAMA3, LAMP1, LCN1, LCP2, LEPROTL1, LGALS1, LMOD1, LPAR3, LRRC36, LSM5, LYVE1, MAP3K3, MED13L, MICB, MIER2, MMP17, MMRN2, MPL, MT2A, MTRF1, MYBPC1, MYBPH, MYL4, MYO7A, NCR1, NFYA, NOL9, NPR1, NUBP1, NUDC, OSBP, P2RX7, PADI4, PDCD1, PDCD6IP, PDZK1IP1, PFN1, PI3, PIGF, PLXNB3, PNN, PODNL1, POU6F1, PRDM4, PRDX1, PRDX4, PRDX6, PREB, PRKG1, PRPH2, PRRG2, PTK6, PTTG2, RAE1, RAPGEF6, REC8, RGS1, RNH1, RNMT, ROBO4, RXRG, S100A14, S100PBP, SDF2, SDS, SERPINC1, SERPING1, SGCG, SIRPG, SLC12A1, SLC5A5, SLC6A12, SMARCA4, SON, SORCS3, SPI1, SPINT1, SPTAN1, SRPRB, STAP1, SULT2B1, TBC1D16, TBX21, TCF20, TCF21, TECPR2, TESK1, TGM3, TMEM11, TMEM50A, TNFRSF13B, TOMM20, TPSAB1, TRAF3IP3, TRIM25, TRIM27, TRMT112, TXNL4A, UBAP2, VSIG4, WASL, XCL1, ZBTB11, ZBTB40, ZNF154, ZNF16, ZNF426, ZNF609, ZNF750, ZNF76
Column: 41598_2025_23772_MOESM1_ESM.xlsx-Table_S3-Unnamed_23

Genes (203): ACAP2, ACBD3, ACD, ADAMDEC1, ALG8, ANKRD55, ARHGEF15, ASCC1, ATF6, ATXN10, ATXN7, B3GALT5, BAAT, BAG3, BHMT, BUD31, C1R, C2, C5, CBY1, CD180, CD96, CELA2A, CERT1, CHMP7, CIITA, CLEC10A, CLEC5A, CNKSR1, COL5A3, CORO2A, COX6A2, CUBN, CUEDC2, CYBA, CYP21A2, DDX24, DEFA6, DGKG, DLG2, DNAJB14, DPF3, DPYSL3, DR1, DSP, EIF2B2, ELL, ELN, ELP3, EPN2, ERCC1, ERF, ESR2, F13A1, FAP, FASTKD2, FKBP15, FNBP4, FPR2, FST, FTL, GAD1, GATA6, GDF5, GDI2, GIPR, GJA4, GLG1, GMFB, GNAL, GNAT2, GNLY, GP1BA, GPI, GRM4, GTF3C1, GYG1, GYPB, GZMH, HAND2, HCK, HDAC1, HEXA, HEXB, HIF1A, HLCS, HMGB2, HNRNPH3, HOXD3, HPCA, HSPA4, HTR2B, ICOS, IDUA, IGFBP5, INPP5B, INSM1, INTS5, IPO5, ISLR, ITGA9, ITGAX, ITGB4, ITK, KCNJ5, KCNN3, KIFC3, KLC1, KRT6C, LAMA3, LAMB3, LILRB4, LIMS1, LTC4S, MAB21L2, MAPK13, MGAT5, MINPP1, MMP28, MNDA, MORC2, MPO, MTF1, MTG1, MTHFD2, MYBPC2, MYCT1, MYF6, MYO16, MYO1F, MYOF, NAA16, NDUFB3, NEK2, NME3, NOTCH4, NPM1, NSD2, NUDT9, P2RX1, P2RX7, P2RY10, P2RY14, PAX5, PCIF1, PLAGL2, PLCG1, POLR3E, PPP2CB, PRDM2, PRG2, PRL, PRMT3, PRP4K, PSD, PSMA2, PTGIR, PWP1, RBM39, RPL38, RPN1, RPS6KB1, RPS6KC1, RRH, RYK, S100A6, SERPINC1, SHANK1, SIGLEC8, SLC25A12, SLC6A11, SLN, SNAPC2, SNRPD1, SON, SPN, SRY, ST14, ST8SIA2, SUPT6H, SUPV3L1, TADA2A, TAL1, TBX4, TCF21, TCL1A, TFCP2L1, TGM3, TNXB, TPO, TSLIG3A, TSPAN32, TUT1, USP6, VCAN, VIM, VWF, WWP2, ZBTB39, ZKSCAN3, ZMYND11, ZNF444, ZNF446
Column: 41598_2025_23772_MOESM1_ESM.xlsx-Table_S3-Unnamed_24

Genes (201): AFTPH, AKAP4, AKAP6, AKR7A2, ATXN7, BAAT, BHMT, C4BPA, C6, CCL1, CCR2, CCR9, CD96, CIITA, CLEC4E, CLPP, COL14A1, CPA2, CXCR3, CYFIP1, CYP11A1, DAZL, DCN, DCTPP1, DEF8, DEFB1, DLGAP5, DNAJB1, DYNC1I1, DYNLRB1, EDC4, EDN2, EDN3, EFNA2, EIF4E2, ETF1, ETV5, FAM107A, FBLN2, FBXL5, FBXO21, FCAR, FKTN, FPR3, GDF5, GFI1B, GIMAP4, GLB1, GLE1, GLI2, GMIP, GNAO1, GNB1, GNG5, GOLGA4, GPD1, GPN3, GPR171, GPR183, GPR52, GRM6, GRSF1, GUCA1A, GYPE, GZMA, GZMH, HES2, HIBCH, HIPK1, HK3, HLA-DRA, HNRNPA1, HNRNPU, HOXD3, HPS1, HSD17B3, HSP90AB1, HTR2A, HYAL2, IDUA, IFITM2, IGF1, IL24, ILF2, IREB2, ITGB6, KANK3, KCNK7, KCNN3, KDR, KLRG1, KRT1, KSR1, LAMA4, LAMB3, LMTK2, LPO, LY6D, LYL1, MARK3, MAST1, MC4R, MED17, MIF, MLLT3, MMP9, MMRN1, MPL, MS4A5, MUSK, MYBPH, MYH1, MYO1F, MYOZ2, NCAPH, NDUFS6, NFE2L2, NKG7, NMUR1, NOVA2, NTHL1, NUDCD3, NUP98, OAT, OBSCN, PAK2, PAX5, PDCD11, PIP4K2B, PNOC, POP5, POU6F1, PPP2R5D, PRDM11, PRDX1, PRRG2, PRX, PSMA4, PSMA6, PSMD10, PURA, PYHIN1, RAC1, RETREG3, RGS13, RIPOR1, RNF2, RPS21, RPS6KC1, RRS1, RXRB, S100A10, SEC24A, SERP1, SERPINB10, SERPING1, SETD1B, SGCD, SGSM2, SLC12A4, SLC25A32, SMAD2, SNED1, SNX1, SP140, SPINT2, SPTA1, ST8SIA2, STAG2, SUPV3L1, SUV39H1, TBX1, TBX5, THBD, TMEM59, TNFRSF12A, TNFRSF4, TNFSF18, TNNC2, TNPO1, TPP2, TPR, TPT1, TRAT1, TRPC4AP, TSGA10, UBASH3A, USP16, USP36, USP47, USP7, VAPA, VPREB1, VPREB3, VSIG4, XPO1, XPOT, YAF2, YME1L1, ZBED2, ZNF239
Column: 41598_2025_23772_MOESM1_ESM.xlsx-Table_S3-Unnamed_25

Genes (195): ACSL3, AGFG1, AMOTL2, ARHGEF15, ATP2C1, ATXN2, BAG3, BHMT, C1R, C4BPB, C5, C8A, CCL13, CCL7, CCL8, CD101, CD180, CD200, CD93, CD96, CDT1, CEPT1, CFP, CHMP2A, CHMP7, CLCA2, CLEC5A, CNIH4, COPS7A, CPB1, CRTAM, CSRP3, CSTF2T, CXCR3, CYSLTR2, DAD1, DCHS1, DCT, DDX31, DEF8, DIO2, DIPK2B, DLG2, DPP6, DYNLT1, EIF3E, EIF4G2, ELF3, EYA3, FBN1, FCAR, FCER1G, FEZ2, FGF7, FGL2, FKBP15, FOXP3, GDF3, GDF5, GIN1, GNAS, GNG3, GNLY, GOLGA3, GOT2, GPD1, GPR15, GRB2, GZMA, GZMB, H2BC3, HACL2, HAS1, HAUS3, HBB, HEXA, HEXB, HLA-DRB1, HMGA2, HMGN4, HNRNPD, HSPA6, HSPB6, HTR1B, HTR2B, HUWE1, ICOS, IFNAR1, IL10, IL5, INHBC, ISLR, ITGAX, JAG2, KCNN1, KDM6B, KDR, KLF15, KRT6C, LAIR1, LAMC2, LCP2, LEPROTL1, LGALS1, LOXL1, LPAR3, MAGEB1, MAN2A2, MAP3K9, MAPK3, MELK, MFN1, MLLT1, MORF4L2, MPO, MRPS11, MTMR3, MTR, MYBPC1, MYF6, MYH2, MYO16, NCK2, NDUFB2, NFKB1, NKAPD1, NOL12, NR2C1, NUDCD3, NUP210, NUP50, OLIG2, OSM, P2RX7, PAX2, PAX5, PCNA, PGAM2, PIGF, PIK3R2, PLEKHM2, PLXNB3, PNN, POLR1G, POU2F2, PPP1CA, PRDM10, PRSS8, PSD, PTPN12, RAB3IL1, RAG2, RAPGEF6, RBBP7, RNF121, RPL38, RRAS2, S1PR4, SCARF1, SERPINB5, SERPING1, SF3B4, SFN, SGCG, SH3GL1, SOX15, SPTAN1, SSNA1, STATH, TAF10, TBCC, TCF21, TCF3, TCL1A, TCL1B, TEK, TMEM40, TNNI1, TPO, TRAF1, TREM1, TRH, TSBP1, UBN1, UBXN4, USO1, VENTX, WDFY3, XPC, ZC3H13, ZMYND11, ZNF155, ZNF221, ZNF239, ZNHIT3
Column: 41598_2025_23772_MOESM1_ESM.xlsx-Table_S3-Unnamed_26

Genes (189): ABTB2, ACTR1A, ADAMDEC1, ARL6IP4, ASPN, ATP8B3, C1R, C1S, C5, C6, C8B, CCL17, CCL22, CCN4, CD209, CDK10, CFAP298, CIAO3, CLEC5A, CSN1S1, CUBN, CUEDC2, CXCR2, CXCR6, DCHS1, DDOST, DNAJC7, DPYSL3, DSP, DYNC1I1, EIF3G, ENPEP, ENTR1, ERH, FABP3, FCN1, FCN2, FCRL2, FGFBP1, FGG, FKBP15, FOXC2, FRS2, FRS3, FSHB, GGA2, GINS1, GPM6A, GPR4, GRSF1, GSTO1, GTF3C1, GYG1, GZMB, GZMK, H2BC13, H2BC14, HADHA, HAUS3, HBD, HDLBP, HERC3, HEXB, HLA-F, HNRNPA0, HOXA5, HSF4, HYAL2, ICOS, IGF2BP3, IL10, IL12B, IL3RA, ITGA2B, ITGA9, ITGAX, ITIH3, ITK, JAK3, KCNC3, KCNJ1, KCNJ10, KCNJ15, KCNQ2, KRT10, LAMP1, LAPTM4A, LEPROTL1, LIN28A, LIN7C, LTB4R2, LTC4S, LUM, MAPK13, MAPK3, MAX, MBTPS1, MED13L, MFN1, MGAT5, MIF, MLANA, MMP17, MMP9, MMRN1, MMRN2, MRTFA, MS4A2, MTG1, MTIF2, MYBPC2, MYH1, MYH6, MYOZ2, N4BP3, NCK2, NEUROD2, NFATC4, NFKB1, NKG7, NMUR1, NOP53, NOTCH4, NRBF2, NTRK1, P2RX1, P2RX7, PDCD2, PEX19, PHKG1, PHKG2, PIWIL2, PKLR, PKP1, PNOC, PPRC1, PRDM2, PRF1, PRG2, PRTN3, PSMD8, PTGES, PTTG2, RAB3GAP1, RABGEF1, RAPGEF1, RBM5, RECQL4, RELB, RFC2, RHOF, RNASE2, RNF7, RNH1, RPL38, RPS16, SERPING1, SETD5, SIM1, SIRPG, SLC6A4, SP140, SPIB, SSR1, STAP1, SULT2B1, SYN3, TBL2, TERT, TFCP2L1, TFDP1, TIE1, TNFRSF4, TNFSF11, TNNT2, TPO, TPP2, TSC1, TSPYL1, TUT4, UCP3, VPREB3, WDR33, XPOT, YLPM1, ZBTB1, ZC3HAV1, ZNF219, ZNF771
Column: 41598_2025_23772_MOESM1_ESM.xlsx-Table_S3-Unnamed_27

Genes (189): ACAP2, ADAM20, ADAM21, ADAMDEC1, ADAT1, ADI1, AP1M2, ARHGAP15, ARHGEF15, ASAP2, ATP1B4, ATP6V1H, BCL2L11, C1R, C1S, C2, C6, C8A, C8G, CCDC198, CCL18, CCL8, CD93, CDC14A, CEP250, CLDN5, CLEC1A, CORO2A, CRTAM, DNASE1L2, DOLK, DPP6, DUSP2, EDA2R, EFNA2, EIF2B2, EPN2, ESD, FABP6, FAM193B, FCRL2, FGF8, FGR, FIBP, FLNC, FMO2, FNBP4, FSHB, FXYD3, GDF10, GGA2, GPR171, GRIA2, GTF2H1, GZMH, GZMK, GZMM, H2AX, H2BC17, H3C1, HCK, HDLBP, HES2, HIF1A, HMBS, HOOK2, HOXA7, HRH4, HSPA4, HSPA6, ICOS, IFI16, IFI6, IPO5, ITGAE, JOSD1, KARS1, KCNJ1, KCNJ5, KCNMB1, KCNQ3, KDM3A, KDR, KIF20B, KIF26B, KIF2A, KRT2, KRT5, LAMB4, LAMP1, LEMD3, LEP, LGALS1, LYL1, MAPK13, MEA1, MEST, METTL9, MGST3, MIP, MRPL12, MSL3, MYBPH, MYCT1, MYH2, MYH7, NAGPA, NCAN, NCK2, NFKBIL1, NFRKB, NGLY1, NNAT, NOVA2, NPLOC4, NUCLEOLIN, NUDT9, NXF1, OSBP, OSM, PAX5, PFDN1, PGK1, PGLYRP1, PIK3CG, PIKFYVE, PLXDC1, POLE2, POLR3E, POU2F1, POU4F2, PRDM4, PRKG2, PRPSAP1, PSMA2, PTGER1, PTGER3, PTGIR, RAB1A, RAB25, RAB3D, REC8, RNASE2, RNASE3, RPS21, S1PR2, SACM1L, SEMA3F, SERP1, SERPINB5, SIGLEC8, SIPA1L3, SIT1, SLC1A2, SLC29A1, SLC6A13, SLTM, SMG5, SNUPN, SNX17, SOX14, SPAG16, STX4, SYPL1, TAOK3, TBX5, TCF21, TMED9, TNFRSF4, TNK1, TNKS2, TOP2B, TPO, TRAT1, TREM1, TROAP, TSPAN32, TXNDC9, UBP1, UGP2, USP4, VIM, VPREB1, WDR18, WDR43, WDR45, ZAP70, ZNF324B, ZNF609
Column: 41598_2025_23772_MOESM1_ESM.xlsx-Table_S3-Unnamed_28

Genes (185): ACAP1, ADAM18, ADAM21, AFF2, ALG5, ASTE1, ATP6V1H, C1S, C2, C4BPA, C8A, C8B, CACNA1G, CCL1, CCL22, CD180, CDC14A, CDHR1, CGGBP1, CHST5, CIAPIN1, CLCA4, CLEC3B, CLEC4E, CNKSR1, COPS2, COX7A2L, CUL7, CYLC2, DIDO1, DPAGT1, DPEP2, DUSP11, EBF2, EIPR1, ELOC, EMCN, EPHA3, F2RL2, FABP3, FABP7, FAP, FBXL8, FN1, FNTA, FOLR2, FPR2, GCNT2, GGNBP2, GJB4, GLT8D1, GMIP, GOLGA3, GOLGA4, GPATCH8, GPR171, GRID2, GZMA, GZMM, H3C3, HAND2, HAUS3, HEYL, HIC1, HIF1A, HIPK1, HIVEP3, HLA-DQA1, HMGB2, HMOX2, HOXA10, HRH4, HSPA4, HTR2B, ICOS, IDE, IFI27, IKZF1, IKZF3, IL26, INTS5, KANK3, KCNJ14, KCNJ5, KIF22, KLC1, KRT19, KRT6A, LAIR1, LCN1, LSM14A, LTBR, LY6D, LYL1, M6PR, MAP2K1, MEFV, MFAP4, MLC1, MLLT1, MMRN1, MPHOSPH6, MRPL24, MS4A4A, MSR1, MSTN, MTHFR, MTMR2, MTR, MYF6, MYH6, MYL1, MYL6, NCK2, NCR1, NMUR1, NPY, OMD, P2RX1, P2RY13, PABPC3, PCGF3, PGR, PKP1, PLCB2, PLEC, PLXDC1, PLXNB3, PRG2, PRKCB, PRMT3, PRSS8, PSMA4, PSMA6, PSMB7, PTGDR, PTRH2, RAB8A, RALA, RARA, REC8, RENBP, RNF121, RPL5, RPRD2, RPS11, RPS3, RRAS2, S100A14, SCNN1D, SEC61A1, SERPINA6, SETD1B, SH2D3A, SHC1, SLC17A4, SLC35A2, SLC39A1, SLC66A1, SLC6A12, SORCS3, SPAG9, SSR2, STAP1, TBX21, TERT, THAP10, TKTL1, TMEM40, TNFRSF13B, TNFRSF4, TRADD, TRAT1, TRIM27, TRIM32, TRIOBP, TTLL5, UBASH3A, USF2, USP36, USP6, VWF, ZAP70, ZNF200, ZNF35
Column: 41598_2025_23772_MOESM1_ESM.xlsx-Table_S3-Unnamed_29

Genes (184): ADAT1, AHCTF1, AKAP6, AP1M2, ASTE1, B3GNT3, BCAS2, BCL10, BTN2A1, C1orf116, C4BPA, C4BPB, C8B, C8G, CAND2, CCL23, CCL7, CD93, CDC14A, CDO1, CFH, CIITA, CLCA2, COMMD9, COPS6, CXCL9, CYP2A7, CYSLTR2, DDX31, DNAJB1, DRD4, ESS2, EXOC1, F9, FABP6, FBLN2, FGB, FGF9, FOXP3, FPR2, FUBP1, FXYD3, FXYD7, G6PC1, GABPA, GDF10, GDF5, GGA2, GIMAP6, GJB1, GMPPA, GNLY, GREB1, GRIK1, GRSF1, GZMB, H3C1, H4C3, HAND2, HCK, HIPK1, HLA-A, HOXA11, HPS1, HRC, HRH2, HS3ST2, HSPA8, HSPB6, IARS1, IFI35, IL2RA, IRF4, ITGB1BP2, KCNK13, KCNQ4, KDM6B, KDR, KIF3B, KIFC3, KLHL3, KPNA2, KRT6B, KTN1, LAMP1, LEPROTL1, LGALS1, LIMS1, LIN7C, LONP1, LTB4R2, LTC4S, LYL1, MAP3K3, MAPK3, MCHR1, MEFV, MEIS2, MGP, MLC1, MMP17, MMP19, MMP25, MTCH1, MYH1, MYH7, MYL12B, MYL2, MYL6, MYO16, NAA16, NARS1, NCK2, NDFIP1, NDUFA8, NFATC4, NMI, NPTX1, NTRK1, OFD1, OGN, P2RY10, PAFAH1B2, PAK2, PCDHGA11, PGK1, PIK3CG, PNMA2, PNOC, PRDX4, PRDX6, PRG4, PRKCB, PSMC5, PTGIR, PTPN4, PVR, PYGM, RAB14, RAG2, RENBP, RGS13, RHD, RPL15, RPS16, RPS24, S100A12, S100A2, SCAMP3, SCARF1, SERBP1, SIT1, SLAMF8, SLC11A1, SLC12A4, SLC17A1, SLC30A4, SLC35A2, SLC6A13, SNPH, SNX2, SOX18, STAP1, STARD7, STK11, STX18, TBC1D13, TBC1D17, TBX21, TMEM39A, TMUB2, TRAF3IP3, TRAT1, TREM1, TRPM3, TSPAN32, TYROBP, UBAC1, UBN1, VPREB1, WNT2, XPNPEP2, ZNF207, ZNF629
Column: 41598_2025_23772_MOESM1_ESM.xlsx-Table_S3-Unnamed_30

Genes (177): AKR7A2, ANGPTL7, ANKRD55, ARFRP1, ARPP21, BAG2, BMP10, C4BPB, C5, C8G, CAND2, CCL7, CCL8, CD244, CDC14A, CDC40, CEBPA, CLEC1A, CNKSR1, COG2, CYP2C19, DHX16, DHX32, DLEC1, DNAJA1, DPY19L4, DRD5, EDC4, EIF6, ELOC, ERAL1, F13B, FAM76A, FBN1, FBXL7, FBXL8, FGF12, FGF9, FGFBP1, FN3K, FOXC1, FOXP3, GALR1, GCC1, GK, GLUD1, GPR137, GPR171, GPR3, GRIA3, GRM1, GZMK, HADHA, HAMP, HDLBP, HERC1, HK3, HLCS, HNF1B, HOXB2, HSPA8, HYAL2, ICMT, IDH3B, IFT46, IL17RC, IL21R, IL2RB, ISLR, KCNN3, KDELR1, KDM3A, KEL, KLF1, KRT14, LAMP1, LDHB, LILRA1, LUZP1, MAP3K9, MBOAT7, MGAT5, MLF1, MLH3, MMP19, MNDA, MPL, MRTFA, MS4A4A, MS4A6A, MSR1, MTF1, MYH2, MYL1, MYL11, MYL3, MYLK, NAP1L4, NCK2, NDUFA8, NDUFS8, NEDD8, NFKBIL1, NHEJ1, NRBF2, NSMAF, NUBP1, OSBP, P4HB, PAPPA2, PCDH8, PHF20L1, PIK3R2, PLCB2, PLCL1, POU2F2, PRMT5, PRPSAP1, PRSS8, PRTN3, PTPRA, PWP1, RAB25, RALA, RB1, RBBP7, RELA, RIC3, RNASE2, RNF41, ROBO4, RPP38, RPUSD2, RRM1, RXRB, RYR3, S100A8, SASH3, SCAMP1, SERPINA6, SERPINI2, SIPA1L3, SLAMF1, SLC66A1, SMAD2, SMAD5, SNRPF, SNX17, SNX2, SOX15, SP110, SPIB, SRRM2, STX4, TBX21, TCF20, TCL1A, TCL1B, TMEM70, TNFSF18, TNPO1, TNXB, TRADD, TSPAN1, TYROBP, UBA3, VAMP8, VPREB3, XPNPEP2, YAF2, YIPF1, ZBTB11, ZFPL1, ZMYM4, ZNF197, ZNF750, ZNHIT6
Column: 41598_2025_23772_MOESM1_ESM.xlsx-Table_S3-Unnamed_31

Genes (176): AAK1, ABCF2, ABTB2, AGAP2, AGFG1, AGK, AKR1C4, AMOTL2, AMZ2, AP1M2, ARHGAP15, ARPP21, ASTE1, BAG2, BCL2L10, BUB3, C5, C8A, CAT, CCL24, CDC14A, CDO1, CFI, CGRRF1, CLIP1, COPS2, CORO7, CUEDC2, DAPK2, DCC, DEF8, DENND1A, DLEC1, DMAC2, DNASE2B, EBF2, EMCN, EMILIN1, FAM107A, FBXL7, FCN2, FGF12, FGF14, FGF6, FGFR1, FOXD1, FRS3, FST, GDF9, GMNN, GMPR, GNL3, GPR4, GRM7, GSG1, GZMM, H2AX, HAO2, HAS1, HCK, HDAC1, HDAC5, HLCS, HOXB3, HRH4, IDUA, IFIT2, IFNG, IL21R, IL26, IL2RA, IL4, JRK, KIAA1614, KIF22, KLRG1, KRT16, KRT6C, LAMP1, LAX1, LILRA2, LRIG2, MAN2A2, MARCO, MC4R, MGMT, MIOS, MLLT3, MMP19, MNAT1, MOCS2, MPZL2, MSR1, MTHFR, MTO1, MUC6, MYH6, MYL2, MYO1F, MYO9B, MYOG, NARS1, NCK1, NDUFB3, NDUFB6, NDUFC2, NOTCH4, NPY5R, NR2F2, NUMB, OMD, OXTR, P2RX1, PCDH12, PCDHGC3, PLXNA2, PODNL1, POLQ, POLR2A, POU2F1, PRDX1, PRKCB, PSMB7, PSMD9, PTPN6, PTTG1, PZP, QRSL1, RAE1, RANGAP1, RASIP1, RBM19, RFC2, RNASE3, RNGTT, RRM2, RUSF1, S100A14, S100A2, S100A9, SCAMP1, SDHB, SGSM2, SH2D1A, SHANK1, SIGLEC1, SIRPG, SLC18A2, SLC25A14, SLC35A2, SLC38A3, SLTM, SNX3, SPEG, SPIB, SPINT1, STIL, STUB1, STX18, SYPL1, TBC1D16, TERT, TEX264, TFAP4, TMEM50A, TNFSF18, TRA2B, TRADD, TRAF3IP3, TRAT1, TREM1, TREML2, TTLL4, TYROBP, UBE2D1, USP5
Column: 41598_2025_23772_MOESM1_ESM.xlsx-Table_S3-Unnamed_32

Genes (175): ABCA6, AFTPH, AMZ2, ARHGAP17, ARHGAP33, BAG2, BTNL8, C1orf116, C8A, C8G, CCL4, CCL7, CCR9, CD84, CEBPA, CNKSR1, CPB2, DLEC1, DNAI2, DNAJB14, DPEP2, DPP6, DSTN, DYNC2I1, ECD, EMCN, EPCAM, FCF1, FGF14, FGG, FIP1L1, FKBP2, FOXC2, FRS2, FRS3, FTO, GABBR1, GABRA1, GIMAP4, GNAL, GNAT1, GPR171, GRIK3, HAUS3, HDLBP, HIC1, HINT1, HIPK1, HK3, HLA-A, HMGN4, HNRNPUL1, HOXA3, HOXB6, HRH4, HSPA6, ID2, IFIT1, IGFBP2, IL10RA, IL3RA, IL5, JMJD6, KALRN, KIF2A, KLRD1, KRT17, LGALS1, LILRB1, LPAR3, LZTR1, MAPK12, MAPK13, MARCO, MAX, MBD4, MED6, MFN1, MGAT2, MGST3, MKRN2, MN1, MPO, MSL3, MSR1, MT2A, MYH1, MYH7, MYL3, MYL6, MYOZ1, NACA, NCF4, NDFIP1, NDUFS2, NDUFS3, NDUFS8, NOTCH4, NPPA, NRAP, NUFIP1, NUSAP1, NXPH3, OGN, OSM, OXA1L, P2RX7, PAK2, PAPPA2, PAX5, PCOLCE, POLR3E, POU3F1, PPP1R13L, PPP3R1, PRDX4, PRELP, PREPL, PRTN3, PSMC5, PTPN7, RABGGTA, RBM34, RIBC2, RNASE2, RO60, RPL5, RRH, S100A8, SAMSN1, SERPINA6, SF3B4, SF3B5, SIGLEC8, SIRPG, SLC25A44, SLC66A1, SMAD2, SNRNP70, SNUPN, SOX15, SOX18, SPATS2, SRC, SRP9, ST14, STARD7, STIL, STX4, SYPL1, SYT11, TAOK2, TCL1B, TLL2, TMEM147, TMEM39A, TMEM39B, TNFSF14, TPO, TRADD, TRAF1, TRIP11, TSHB, TSPAN13, TXNL1, UPK3A, UQCRC2, WBP11, YLPM1, ZFPL1, ZMYM4, ZNF154, ZNF32, ZNF638, ZNF639
Column: 41598_2025_23772_MOESM1_ESM.xlsx-Table_S3-Unnamed_33

Genes (176): ACBD4, ADAMTS8, AGFG1, AHSP, AKR1C4, ANKRD55, ARHGEF15, ASPN, ATP6V0E1, ATXN7L1, B3GNT3, C5orf15, C7orf25, C8B, C9, CBY1, CCL8, CCR9, CD164, CD200, CDK10, CFP, CHMP7, CNIH4, CNOT8, COL5A3, CPN2, DAPK2, DEF8, DHX34, DLEC1, DLGAP5, DPPA4, DSP, EIF2B5, ELOC, ENTPD5, ESPL1, FCRL2, FIP1L1, FLNC, FN1, GABBR1, GABRA1, GABRG3, GH2, GMIP, GPD1, GYS2, HLA-DPA1, HLCS, HMOX2, HOXB9, HOXD3, HPD, IFIT3, IFT38, IGFBP3, IL10RA, IL12RB1, IL9, ITGAL, ITPR1, KIF22, KLRG1, LAD1, LILRB1, LMTK2, LONRF3, LTB4R2, MAPK13, MCF2L2, MEA1, MIF, MMP17, MMP25, MORC2, MS4A6A, MT2A, MTHFD2, MTIF2, MYBPH, MYH2, MYL1, MYL4, MYOG, NDEL1, NDUFB4, NDUFS5, NDUFS6, NEDD8, NEUROG1, NFS1, NMUR1, NOVA2, P2RX7, P2RY10, P4HB, PADI4, PCDHA10, PDE4A, PDE6H, PDGFRA, PGAM2, PIMREG, PNOC, POLR3E, POMGNT1, POU3F3, PPM1F, PRDM4, PRDX1, PRDX6, PRG2, PSMD10, PSMD8, PTPN6, PTPRC, PYY, RAP1GAP2, RBL1, RFC1, RIC3, RMND5A, RNASE3, RNF41, ROBO4, RPUSD2, RSRC2, RYR3, S100A9, SCAMP1, SDCBP, SELE, SFXN3, SIRPG, SIX6, SKIC3, SLAMF1, SLC13A2, SLC2A4, SLC30A4, SLC30A5, SLC5A7, SMR3B, SOCS3, SOX18, SSB, ST14, STXBP2, TADA2A, TAF15, TERT, TEX12, TFCP2L1, TGM5, THAP1, THAP3, TIMM44, TM2D3, TMEM70, TNFRSF4, TNPO1, TRPM6, UBA1, USP36, USP47, VAMP8, VASP, VIM, WDR6, WWP2, ZIC3, ZNF134, ZNF37A, ZNF750
Column: 41598_2025_23772_MOESM1_ESM.xlsx-Table_S3-Unnamed_34

Genes (176): ACTR1A, ADAM21, AGK, ALG13, ANKRD1, ANKRD55, ARHGAP17, ARMH3, ARPC1A, ARPC5L, ATP6V1F, BAG2, BEST1, C11orf16, C8G, CBY1, CCL17, CD84, CD96, CDC50B, CEBPA, CFP, CLDN14, CPB2, CRP, CRTAM, CRYZL1, CUX2, CYSLTR2, DAPP1, DTL, FAM174C, FBXO21, FCRL2, FMO1, FN1, FZD2, GABRA1, GABRB2, GALR2, GIMAP4, GNA13, GNB3, GNG3, GRIA4, GSTO1, HCRTR2, HES2, HIPK1, HLA-DRA, HNRNPF, HNRNPH3, HNRNPM, HOXD11, HSP90AB1, HSPA6, IBSP, ICOS, IFNG, IFT54, IGFBP5, IL10, IL13, IMPDH1, IP6K1, IRF4, JMJD6, KCNC1, KDELR1, KHSRP, KIF14, KLRB1, KRT6C, LAG3, LAMA3, LAMB4, LAMP1, LILRA5, LONRF3, LZTR1, MARCO, MBOAT7, MLX, MLXIP, MMP19, MMRN1, MRPL17, MSL3, MVD, MYBPH, MYL2, MYL6, NCDN, NCOR1, NEK2, NNAT, NOS2, NRAP, OBSCN, OCRL, P2RX7, PAPPA2, PARP11, PDCL, PDE3A, PDE6A, PDGFRB, PEX14, PFN1, PHKG1, PIK3R2, PKIA, PLD2, PLP2, PLS3, PLXDC1, PNLIPRP1, PNMA8A, PNP, PRDM2, PRKAR1A, PRMT5, PTH1R, PTPN12, PTPN7, PTPRA, PTPRCAP, RAB8A, RALA, RAMP3, RASIP1, RGS1, ROBO4, RPS3, RRAS2, RRP1, RRP15, RRS1, S1PR2, SCAMP1, SCRG1, SCRN1, SEC62, SELP, SERPINA6, SH3GL1, SLC38A10, SLC38A7, SLC49A3, SLC4A1, SLC5A5, SNTB2, SNX1, SOX15, SPATS2, STUB1, TAL1, TAPBP, TBK1, TEC, TMEM222, TMUB2, TP63, TXN, UBA5, UBE2Q1, UCP2, UNC119B, USP10, VTI1B, WDR74, XPC, ZDHHC18, ZFYVE9, ZNF154, ZNF335
Column: 41598_2025_23772_MOESM1_ESM.xlsx-Table_S3-Unnamed_35

Genes (167): ADI1, ADM2, AKR1C4, AKR7A2, ARTN, ASAP3, AURKA, C9, CCL19, CD163, CD93, CDH19, CDKN2AIP, CDO1, CGRRF1, CLDN14, CLEC3B, COQ10B, CORO7, CPN2, CXCR2, CYB5A, DIDO1, DIPK2B, EBF2, FAM168B, FAM193B, FANCI, FOXO4, FSHR, FST, FZD2, G0S2, GABRB2, GABRG2, GALNT8, GATA6, GGA2, GOLGB1, GPATCH8, GPR3, GRM2, HDAC6, HIPK1, HLA-DRB1, HMGN4, HNRNPU, IDUA, IFNG, IGFBP2, IGFBP6, IL10RA, IL12RB1, IL2RA, IQSEC2, ISG20, ISLR, ITGAL, ITGB1BP1, KCNMB1, KIF5C, KLRD1, LAMB3, LEPROTL1, LGALS1, LST1, LTK, LY86, LYPLA1, MAB21L2, MAPK13, MAPK8, MARCO, MED7, MFN1, MRPS2, MRTFA, MRTFB, MYL3, MYO7A, NDUFA8, NDUFC2, NEUROD2, NFATC4, NOTCH4, NPAS1, NT5DC3, ONECUT1, OTUD7B, P2RY14, P4HB, PARP11, PCMT1, PCNA, PCNT, PDCL, PDE6H, PEX19, PGGT1B, PGM1, PLA2G2D, PLCH2, PLN, PLP2, PLXDC1, PLXNB3, POLR2A, POLR2J, POU4F2, PPP1R3A, PTEN, PTGER3, PTPRC, PUM1, PVRIG, RABGGTA, RANGAP1, RASIP1, RECQL5, RIC3, RNF41, RPN2, RPS24, RPS6KC1, RRP8, RRS1, SELPLG, SEMA6B, SIX5, SKIC3, SLC30A4, SLC49A3, SMARCD1, SMC6, SNX2, SNX3, ST14, STAM2, STIL, STX4, SUPV3L1, TMEM115, TMEM185B, TMEM40, TOP2B, TOX4, TPSAB1, TRAF3, TRMT61A, TUFT1, TUT4, UBA5, UBE2O, UBXN2B, UROD, USP7, UTP20, VAV2, VPS53, WASHC5, WDR59, WRAP53, YIF1A, ZC3HAV1, ZNF202, ZNF548, ZRSR2
Column: 41598_2025_23772_MOESM1_ESM.xlsx-Table_S3-Unnamed_36

Genes (167): ADM2, AKR1C4, ANGPTL4, ARHGAP33, ATG9A, BAG3, BAHCC1, BMS1, CA14, CA5B, CABIN1, CBLL1, CCL23, CCR9, CD84, CDC50B, CIAO1, CLCA2, COLQ, COPS7A, CORO2A, CPB2, CRP, CUBN, CUL7, CYP2A6, DCTN6, DNAJB1, DNAJC2, DOK5, DPEP2, DUSP14, DYNLL1, FBXL8, FBXO24, FBXW11, FGD6, FNBP4, FYCO1, GABRA4, GABRB3, GAD1, GATA6, GCC1, GLI2, GMEB2, GP9, GPR137, GPR171, GRB2, GUCA2B, HAMP, HIPK1, HLA-F, HRH4, HS3ST2, IFNB1, IGFBP4, IL10RA, IL12B, IL2RA, IL2RB, IPO5, IRF3, ITGB7, ITGB8, KDELR1, LAG3, LAMA4, LAMC2, LDHAL6B, LPL, LRRC15, LTBR, LY86, LYVE1, MAPK12, MAPK13, MCM10, MCM9, MMRN2, MPL, MRPL17, MRTFA, MRTO4, MYOD1, NCK2, NDST2, NDUFB4, NFE2L2, NNAT, NPM1, NPPA, NSMAF, NUP214, OCRL, OR7A5, OSBPL7, P2RX7, PF4V1, PGAM2, PIK3CG, PKLR, PLD2, PLXDC1, PNMA8A, PNP, POLR2F, PPIB, PPP1CB, PPP1R3C, PPP2R1A, PPP3R1, PRELP, PRKCB, PRMT1, PSMD10, PTGIR, PTPRCAP, PTPRZ1, PURG, PYGM, QDPR, RENBP, RETN, RNASE2, RRM1, S100A11, S1PR2, SCRN1, SERPINA6, SH2D1A, SHISA6, SIPA1L3, SLC17A6, SLC1A2, SLC30A4, SMAD2, SMAP1, SMARCC2, SMARCE1, SMC4, SMC6, SNPH, SPN, SRP9, STK25, STX4, SUV39H1, TATDN2, TCL1A, TECPR2, TOP2A, TP63, TRH, TTLL5, TUB, TXNL4A, UBQLN2, VTI1B, WDR11, WNT7B, XPOT, YAP1, ZBP1, ZNF197, ZNF208
Column: 41598_2025_23772_MOESM1_ESM.xlsx-Table_S3-Unnamed_37

Genes (157): AAK1, ABCC2, ABI2, ACAP1, AGPS, AKAP8L, ALG8, AMOTL2, AP1M2, AP3D1, ARHGEF11, ARTN, ASAP3, ASTE1, ATP6V0E1, BCAP31, BTG2, CASS4, CCL1, CCR10, CD14, CDC14A, CDO1, CENPN, COL14A1, COPS7B, CPN2, CSTF2T, CUL1, CYB5A, CYP2A7, CYSLTR2, DIPK2B, DLEC1, DPEP2, EDF1, EIF3E, ERLIN1, EXOC1, FAM124B, FCRL2, GABRG2, GABRQ, GAD2, GBP2, GCC1, GFI1B, GJC2, GNAO1, GPR65, GRIK4, GRIN1, H2AX, HSPB7, HTR1B, ICOS, IFI16, IGF1, IGFBP5, IL2RB, IL4, IMPDH1, IQGAP1, ITGAL, ITPKB, KHDRBS2, KIAA1614, KIF2A, KRT19, LAIR2, LMAN2, LONRF3, LOX, LPAR3, LSR, LTB4R2, LY86, LYL1, MAN2C1, MAPK3, MARCO, MCF2L2, MMP9, MT3, MTCH1, MTR, MUL1, MYCT1, MYOG, MYOT, NDUFS4, NGDN, NOP16, NOP53, NPPC, NPY, NUDCD3, P4HB, PARK7, PDE3A, PHKB, PHKG1, PLCG1, PLCH2, PLEK, PNMT, POP5, PPIB, PPP1CC, PPP2R2A, PRDX1, PRG2, PSME1, PTGIR, PTGIS, PTPN12, PTPRA, PXDN, PYY, RAB1A, RAPSN, RASL12, RGS13, RNGTT, S100A11, S100A12, SELE, SELP, SELPLG, SEMA6C, SERPINB10, SH2B1, SH3GL2, SIX5, SLAMF1, SLC6A12, SMAD5, SMG7, SNRPF, SPTLC1, SSB, SUMO3, TACC3, TCL1A, TCP1, TFEC, TRAF3IP3, TREML2, TRPM6, TSTD2, TUBG1, UBB, USP15, VPS33A, YIPF6, ZBP1, ZBTB1
Column: 41598_2025_23772_MOESM1_ESM.xlsx-Table_S3-Unnamed_38

Genes (159): ACTR3, AGPAT4, AHDC1, AKR1C4, ANKRD11, ANKRD34C, AP3B1, AP3D1, ARHGEF11, ARHGEF15, ARPP21, ASH2L, ATP6V0D1, BCAP31, BTNL8, C19orf53, CAMKK2, CCL7, CDC50B, CDO1, CDS2, CENPO, CEPT1, CLCA2, CLEC1A, CORIN, CPB2, CTSO, CYP2A6, CYP2C8, DDX31, DENND1A, DNPEP, DOC2B, DOK5, DPEP3, EXOC7, FAF2, FBXO40, FGFBP1, FKBPL, FLRT3, GAD1, GEM, GGNBP2, GIMAP6, GK2, GNG3, GRB14, GRIN2A, HDC, HDLBP, HTR5A, IFI27, IL4, IL5, IPCEF1, IRF4, ISLR, ITGB1BP1, ITGB3, ITK, KCNJ13, KCNMB1, KDM3A, KIF11, KLRB1, KTN1, LOXL1, LRTM1, MAN2C1, MAP3K6, MAPK3, MARCO, MARK3, MBD4, MEN1, MIF, MKS1, MMRN2, MORC2, MRFAP1L1, MYCT1, MYOZ2, NCDN, NCR3, NDUFA5, NDUFS5, NEK4, NETO2, NGFR, NOP56, NOS2, NPTX1, NR2C1, NRAP, NUBP2, PABPC4, PDE4A, PEX19, PHF3, PIK3C2A, PITX3, PNMA3, PNN, PNOC, PODNL1, POLE2, POU2F2, PPP1R3A, PPP2R5D, PRKAR1A, PRKG1, PRPSAP1, PTN, PTPN11, RAB25, RAB3IL1, RALA, RAPGEF6, RB1, RELA, REM1, RER1, RGS9, RPL3L, RRH, RXRB, S1PR4, SELPLG, SEMA6B, SGCD, SGSM2, SH3GL1, SH3GL3, SLC10A3, SLC1A2, SLC35F2, SMC6, SNAPC4, SPIB, SPIN1, SPN, ST7, STRN4, STX4, STXBP3, SYN3, TAF6L, TCL1B, TEC, TM2D3, TNRC6B, TRADD, TRAT1, TSPAN13, UMPS, USP48, ZFPL1
Column: 41598_2025_23772_MOESM1_ESM.xlsx-Table_S3-Unnamed_39

Genes (152): ABCB9, ACAP1, ADM2, AKR1C4, ASH2L, ATP6AP2, ATP6V1F, AXIN1, BAIAP2, BAIAP3, BMP10, CCL7, CCL8, CCR9, CD163, CDCA3, CDK13, CLEC3B, CLP1, COL5A3, CPB2, CPS1, CYP2A6, CYP2A7, CYP2C9, DNAJC4, DPP8, EID1, ELOC, EMILIN1, EPS8L1, FRS2, FXYD7, GABRQ, GAD2, GIMAP6, GNAT2, GNG11, GNL2, GPM6A, GRM4, H4C3, HOXA3, HPSE2, HS3ST2, HSF4, HUWE1, IFI35, IFNA1, IL12RB1, IL18RAP, IL5, JAK3, KANK3, KCNAB3, KCNJ15, KCNMB1, KDELR1, KIF22, KIT, KLHL3, KLRD1, KRI1, KRT10, LEPROTL1, LGALS1, LILRA1, LILRB1, LST1, LTBR, LUM, MAP3K10, MARK3, MKLN1, MKRN2, MMP25, MMRN1, MORC2, MRPL12, MT2A, MTDH, MYCT1, MYO3A, NAA16, NDEL1, NDFIP1, NEFM, NOP53, NPPA, NT5DC2, NTRK3, NUDT9, P2RY10, PABPC4, PAK1IP1, PCDH12, PCNT, PFDN5, PLCH2, PLS3, PLVAP, PLXNB3, PPIH, PPM1A, PPP6C, PPWD1, PRG2, PRM1, PSMB7, PTGDR, PTGIR, PTPRN, PTTG2, PURA, PYGM, QDPR, RALA, RENBP, RGS11, RNASET2, RRS1, S100A14, S1PR2, S1PR4, SACM1L, SERPINB2, SETD2, SGCA, SH2D3A, SIVA1, SLAMF1, SLC18A2, SLC6A12, SMARCD1, SNTB2, SOX11, SPAG16, SPRING1, STAG3, TBX21, TEC, TERT, TFCP2L1, TMSB10, TRH, TSHB, UNC119B, USP19, USP36, VPREB1, ZBTB16, ZNF428
Column: 41598_2025_23772_MOESM1_ESM.xlsx-Table_S3-Unnamed_40

Genes (152): ABCC2, ACAP1, ADAT1, AFG3L2, AGPAT4, AKAP13, AMZ2, ANAPC13, AP1M2, ARPC4, ARPP21, ATP6V0D1, BAIAP3, C1orf116, CCDC25, CCL1, CCL18, CCL22, CCL8, CD101, CD163, CD93, CDKN2AIP, CFH, CLIP1, CORO7, CPS1, CROCC, CRTAC1, CYP2B6, CYP2C8, CYP2J2, DDX50, DEK, DNAJC7, EHMT2, EMCN, EMILIN1, ESYT1, FBRS, FBXL8, FERMT1, FEV, FGF18, FGFBP1, GDF5, GFI1B, GIMAP6, GLMN, GNAO1, GNRHR, GPM6B, GRM7, GSTO1, HES2, HOXA4, IDUA, IGF1, IGLL1, IL12RB1, IL13, IL21R, IMP4, KALRN, KANK3, KCNAB3, KIF22, L1CAM, LAD1, LAG3, LAIR1, LEP, LRRC15, LSM14A, LSM6, LTC4S, LYL1, MAP1A, MAP3K13, MAP3K3, MBOAT7, MMP11, MSH3, MTCH1, MYO1F, MYO3A, NEFH, NFATC4, NUMB, ODC1, PCDH8, PGAM2, PGF, PGK1, PIKFYVE, PLVAP, POLR1G, PPM1A, PPP2R2A, PRKACA, PRKG2, PSMC5, PSMD1, PTCH2, PTGER3, PTPRS, RAB1A, RAD21, RAD23B, RAD51, RAD54L, RALB, RAPSN, RARRES1, RARS1, RBM5, RECQL5, RNF121, RRS1, SDS, SGCG, SIGLEC1, SIT1, SLC9A6, SMARCE1, SNF8, SNPH, SNRNP70, SOS1, SP110, SPIN1, SVEP1, TARBP2, TF, TMEM135, TNFRSF12A, TNK1, TOP2B, TOR1AIP1, TRAT1, TRH, TUBB1, UBA5, UBE2D1, USP10, USP33, VSX1, WDR4, WWP2, ZBTB22, ZDHHC18, ZFP37
Column: 41598_2025_23772_MOESM1_ESM.xlsx-Table_S3-Unnamed_41

Paper: PMC12618648 (part 3 of 6)
